Gene lists read by software from the paper's tables and supplementary files (Rummagene). Names were converted to human gene symbols, whatever the organism studied; row order is not kept.

Genes (10): FDXR, MAPK10, PCSK5, PHB1, PPP3R1, RAC2, RFC1, RIF1, SMARCB1, SUMF1
Column: 41598_2025_18867_MOESM1_ESM.xlsx-Supplementary_Information_1-Unnamed_169

Genes (10): ACTL6A, FGF1, HEPH, MGRN1, PFN1, PIGF, ROCK1, SLC19A1, SMC2, SMURF1
Column: 41598_2025_18867_MOESM1_ESM.xlsx-Supplementary_Information_1-Unnamed_170

Genes (11): CFLAR, FKBP1A, IFI6, PIK3CA, POLR2A, SH3BP4, SLC19A1, SOS1, TAOK2, TDG, VPS11
Column: 41598_2025_18867_MOESM1_ESM.xlsx-Supplementary_Information_1-Unnamed_171

Genes (11): FLT1, IRF4, MCU, PITX1, PRKD2, SP1, SPTAN1, TIGAR, TMEM8B, TRAF2, VPS4B
Column: 41598_2025_18867_MOESM1_ESM.xlsx-Supplementary_Information_1-Unnamed_172

Genes (11): CYP21A2, FN1, GAA, GDF5, PLA2G15, RAB1B, SPAG5, TGFB3, TNFRSF14, TRIM28, YWHAB
Column: 41598_2025_18867_MOESM1_ESM.xlsx-Supplementary_Information_1-Unnamed_173

Genes (11): FNDC5, FST, GCC2, PIK3R2, PLA2G4A, RAB6A, REXO2, SRF, TNFRSF10A, TRIM32, UPF1
Column: 41598_2025_18867_MOESM1_ESM.xlsx-Supplementary_Information_1-Unnamed_174

Genes (11): ATG4D, FOS, MAP2K4, MCUB, PLAU, PSMD7, RBM3, SCYL2, STAT1, USP47, YPEL1
Column: 41598_2025_18867_MOESM1_ESM.xlsx-Supplementary_Information_1-Unnamed_175

Genes (10): AP3B2, CAPNS1, CUTC, FOSB, MAP2K2, PLEKHM1, RPS6KB2, SERPINB2, STAT5B, XPA
Column: 41598_2025_18867_MOESM1_ESM.xlsx-Supplementary_Information_1-Unnamed_176

Genes (11): AP3M2, ATP2A1, CASP7, CNOT7, DIRAS1, FOXP3, MAPK10, MPG, PLIN2, SIAH1, STIL
Column: 41598_2025_18867_MOESM1_ESM.xlsx-Supplementary_Information_1-Unnamed_177

Genes (11): AP3S2, CNOT8, FYCO1, IKBKB, LETM2, MAP3K13, MCEE, PLK3, SSBP2, STK26, TFPI2
Column: 41598_2025_18867_MOESM1_ESM.xlsx-Supplementary_Information_1-Unnamed_178

Genes (11): ACADVL, ARHGDIB, CLN5, G6PD, IFI16, PFN2, PINK1, PLXNA2, TFDP1, TNFRSF10B, TPD52
Column: 41598_2025_18867_MOESM1_ESM.xlsx-Supplementary_Information_1-Unnamed_179

Genes (11): BLOC1S2, BMP8B, CTNS, E2F7, GADD45B, IL23R, MAP3K4, MAP7, PMAIP1, TAB3, TFDP2
Column: 41598_2025_18867_MOESM1_ESM.xlsx-Supplementary_Information_1-Unnamed_180

Genes (11): CAPN2, CCDC22, CLASP2, CLDN10, GATA3, MAP3K9, NAGA, PMP22, RBL2, TGFB1, ZC3H12A
Column: 41598_2025_18867_MOESM1_ESM.xlsx-Supplementary_Information_1-Unnamed_181

Genes (11): ATP6V0D1, DDB1, E2F5, EPB42, FLOT1, GATM, GPRASP1, NMU, PIK3R2, POLD1, TIMP1
Column: 41598_2025_18867_MOESM1_ESM.xlsx-Supplementary_Information_1-Unnamed_182

Genes (11): DST, ERFE, EXOC4, GDF10, MAP4K3, NNMT, NODAL, POLD3, PPARG, TLE3, VPS33A
Column: 41598_2025_18867_MOESM1_ESM.xlsx-Supplementary_Information_1-Unnamed_183

Genes (10): ACACB, ACP2, ARTN, GDF15, GSK3A, NCS1, PLCL1, PPP1CA, PPP2CA, TP53
Column: 41598_2025_18867_MOESM1_ESM.xlsx-Supplementary_Information_1-Unnamed_184

Genes (11): AP1B1, BMP7, DFFA, FGF10, FTMT, GJB6, HCAR2, PSEN1, PSMA1, SUOX, TP63
Column: 41598_2025_18867_MOESM1_ESM.xlsx-Supplementary_Information_1-Unnamed_185

Genes (11): AP1S1, DCTN3, GLA, HSF2, HSH2D, IFNA8, MAPK6, PSMA7, PSME3, RAD18, TXNRD1
Column: 41598_2025_18867_MOESM1_ESM.xlsx-Supplementary_Information_1-Unnamed_186

Genes (11): AP3D1, CNOT6, GLYAT, ID1, ID2, LTBP4, MICU2, PSMB8, PSPH, RPS6KA4, TYMS
Column: 41598_2025_18867_MOESM1_ESM.xlsx-Supplementary_Information_1-Unnamed_187

Genes (11): AP3M1, GPR84, LOX, MYOC, NCOR2, PSMC3, PTGS1, RAB3GAP1, RFC4, RPS6KA5, UBXN11
Column: 41598_2025_18867_MOESM1_ESM.xlsx-Supplementary_Information_1-Unnamed_188

Genes (10): AP3S1, CDK2AP1, GSDMD, NDRG1, NFYA, PICALM, PSMD4, PTGS2, RFC2, UNG
Column: 41598_2025_18867_MOESM1_ESM.xlsx-Supplementary_Information_1-Unnamed_189

Genes (11): AP4E1, GSK3B, HOXA7, MAD2L2, PPP2R3C, PXN, PYCARD, RPL14, TPR, UQCC1, USP32
Column: 41598_2025_18867_MOESM1_ESM.xlsx-Supplementary_Information_1-Unnamed_190

Genes (11): AP4M1, CNN1, CPSF2, GTF2F2, MOAP1, PAK2, PRND, RAB40B, ROCK1, SRPK2, USP13
Column: 41598_2025_18867_MOESM1_ESM.xlsx-Supplementary_Information_1-Unnamed_191

Genes (11): AP4S1, CLN3, CTDSPL, GZMA, PHLDA3, RAB9A, RHOBTB1, RHOT1, ROCK2, TRAF1, USP9X
Column: 41598_2025_18867_MOESM1_ESM.xlsx-Supplementary_Information_1-Unnamed_192

Genes (11): ACAT2, ATP6V0B, E2F4, ENDOU, HAT1, LAMTOR2, MAPKAPK5, RB1, RHOT2, SEM1, VCAM1
Column: 41598_2025_18867_MOESM1_ESM.xlsx-Supplementary_Information_1-Unnamed_193

Genes (11): ATP6V1H, CASP2, ERCC5, HDAC2, IAPP, PIDD1, REL, SCO1, SPTAN1, XPO1, ZNF248
Column: 41598_2025_18867_MOESM1_ESM.xlsx-Supplementary_Information_1-Unnamed_194

Genes (11): APOM, BLOC1S1, CRADD, GPD2, HDGFL2, ITPR1, NKX3-1, RELA, SFXN2, SUFU, YWHAE
Column: 41598_2025_18867_MOESM1_ESM.xlsx-Supplementary_Information_1-Unnamed_195

Genes (11): CLTCL1, GAS7, GRB2, HK1, HNRNPD, PARK7, RELB, SFXN3, SKIL, TFAP2A, YWHAQ
Column: 41598_2025_18867_MOESM1_ESM.xlsx-Supplementary_Information_1-Unnamed_196

Genes (10): BCL2L2, CLTC, CTSW, HOOK1, RHOD, SFXN4, SPTLC1, TGFB3, TPM4, ZBTB17
Column: 41598_2025_18867_MOESM1_ESM.xlsx-Supplementary_Information_1-Unnamed_197

Genes (10): BCLAF1, DNASE2B, IGFBP1, KIF20B, MAP4, MAPK12, RIPK1, SFXN5, THBS3, VMP1
Column: 41598_2025_18867_MOESM1_ESM.xlsx-Supplementary_Information_1-Unnamed_198

Genes (10): ADAMTS12, ENTPD4, IQGAP1, KPNA2, LCOR, NRK, POLD4, RIT1, SLC25A28, THBS4
Column: 41598_2025_18867_MOESM1_ESM.xlsx-Supplementary_Information_1-Unnamed_199

Genes (11): ARFRP1, GGA1, HMGA2, LIG4, RB1CC1, RNASE1, SLC30A5, SPRY2, TAOK3, TNFRSF10A, TUFM
Column: 41598_2025_18867_MOESM1_ESM.xlsx-Supplementary_Information_1-Unnamed_200

Genes (11): AMBRA1, CAPN3, GNPTG, HMGB1, INTS13, LMNB1, NRCAM, RNMT, SLC30A8, SREBF1, USP32
Column: 41598_2025_18867_MOESM1_ESM.xlsx-Supplementary_Information_1-Unnamed_201

Genes (11): COL2A1, GNS, HMOX2, LAMB1, MAP3K3, NES, RRAD, SLC1A3, SLC39A12, SNW1, TOP1
Column: 41598_2025_18867_MOESM1_ESM.xlsx-Supplementary_Information_1-Unnamed_202

Genes (11): ACVR2A, CASP2, FLII, HEXA, HPD, LARP1, PRKCE, RRM2, SLC22A3, SLC39A13, UBE2N
Column: 41598_2025_18867_MOESM1_ESM.xlsx-Supplementary_Information_1-Unnamed_203

Genes (11): CRADD, CSDE1, HGSNAT, HSPA14, ITGA4, PKN1, PLEKHF1, RSAD2, SLC8A3, UVRAG, WDR11
Column: 41598_2025_18867_MOESM1_ESM.xlsx-Supplementary_Information_1-Unnamed_204

Genes (11): CNOT2, EEF1D, HSPB2, LAPTM4A, MAP3K14, MYC, QSOX1, RTN2, SMDT1, TNFRSF10C, ZNF331
Column: 41598_2025_18867_MOESM1_ESM.xlsx-Supplementary_Information_1-Unnamed_205

Genes (10): CDKN1C, GRB2, HEATR3, HSPD1, MAN2B1, MAP4K5, NAB2, S100A1, SNRNP70, ST6GALNAC2
Column: 41598_2025_18867_MOESM1_ESM.xlsx-Supplementary_Information_1-Unnamed_206

Genes (10): HOXD9, HTRA2, INSR, MAP2K2, MAP3K10, MFSD8, RAB2A, RBM38, SAT1, TLK2
Column: 41598_2025_18867_MOESM1_ESM.xlsx-Supplementary_Information_1-Unnamed_207

Genes (10): ATRX, HYLS1, MEF2A, NAGPA, RBL2, RPS6KA6, SDC2, SERPINB6, TRIM8, ZMYM4
Column: 41598_2025_18867_MOESM1_ESM.xlsx-Supplementary_Information_1-Unnamed_208

Genes (10): ACTA1, DCTN6, FNIP2, ICAM1, NFAT5, NUDT6, PPT2, RESF1, SERPINE1, ULK2
Column: 41598_2025_18867_MOESM1_ESM.xlsx-Supplementary_Information_1-Unnamed_209

Genes (10): ACVRL1, CPLX2, CUL5, IFI44L, IGF2, LMNB2, SERPINH1, USP1, USP9Y, ZNF638
Column: 41598_2025_18867_MOESM1_ESM.xlsx-Supplementary_Information_1-Unnamed_210

Genes (10): ANKFY1, BMP7, CTCF, IFITM1, INSM1, MAP2K3, MTHFS, NPAS2, SETD2, ZKSCAN3
Column: 41598_2025_18867_MOESM1_ESM.xlsx-Supplementary_Information_1-Unnamed_211

Genes (10): ARID3A, CHP1, CPS1, DENND3, ELF4, IFITM3, MEN1, MKNK2, RRBP1, SGPL1
Column: 41598_2025_18867_MOESM1_ESM.xlsx-Supplementary_Information_1-Unnamed_212

Genes (10): F13A1, HMGXB4, ID2, IFNG, LMO2, MAP3K12, PGM1, PSMD9, SIK1, UBC
Column: 41598_2025_18867_MOESM1_ESM.xlsx-Supplementary_Information_1-Unnamed_213

Genes (9): CTSG, FOXN3, IFT46, IGF1R, MAP2K6, OSTM1, PROK2, SIM2, TICAM2
Column: 41598_2025_18867_MOESM1_ESM.xlsx-Supplementary_Information_1-Unnamed_214

Genes (9): CCNA2, CCND1, LAMTOR4, MAGT1, P2RX6, RAD9A, SCOC, SIRT1, TANK
Column: 41598_2025_18867_MOESM1_ESM.xlsx-Supplementary_Information_1-Unnamed_215

Genes (9): CARM1, CASP8AP2, CKS2, EIF2AK4, LYST, MCM2, PLA2G4B, SIRT7, ST3GAL2
Column: 41598_2025_18867_MOESM1_ESM.xlsx-Supplementary_Information_1-Unnamed_216

Genes (9): CDC5L, CDK6, CSNK1A1, DLGAP5, MILR1, SLC25A20, SPHK2, TBC1D25, TRAM1
Column: 41598_2025_18867_MOESM1_ESM.xlsx-Supplementary_Information_1-Unnamed_217

Genes (10): ALOX5AP, DGKZ, FADS1, IKBKG, LRIG1, MRGPRX2, PAFAH1B2, PIK3R2, SLC33A1, TONSL
Column: 41598_2025_18867_MOESM1_ESM.xlsx-Supplementary_Information_1-Unnamed_218

Genes (10): ACVR1C, EIF1, HNRNPA2B1, IL10, MCM7, MTCH1, RPS27A, SLC38A7, TFAP2C, TRADD
Column: 41598_2025_18867_MOESM1_ESM.xlsx-Supplementary_Information_1-Unnamed_219

Genes (10): AIFM1, IL10RB, MEF2C, NAT8, PDCD5, PIP4K2B, RBM25, SLC3A2, TGFA, TRIAP1
Column: 41598_2025_18867_MOESM1_ESM.xlsx-Supplementary_Information_1-Unnamed_220

Genes (10): AURKA, BMP6, CDK11A, CRY1, IL15, PCDHGA3, PHLDA1, RAB20, SLC39A4, SLC6A8
Column: 41598_2025_18867_MOESM1_ESM.xlsx-Supplementary_Information_1-Unnamed_221

Genes (10): BIRC5, CDC5L, DDX39B, DFFA, GAS2, IL17A, PSAPL1, RUVBL1, SMOX, SOX7
Column: 41598_2025_18867_MOESM1_ESM.xlsx-Supplementary_Information_1-Unnamed_222

Genes (10): DDX39B, DEPDC1B, HCRT, IL18, IL3, MAPK11, RACGAP1, RBSN, SNRPE, SNX6
Column: 41598_2025_18867_MOESM1_ESM.xlsx-Supplementary_Information_1-Unnamed_223

Genes (10): DNASE1L1, EGR2, IL18R1, KDM4D, NFATC2, RILP, SMPD2, SOCS1, UBB, WDFY3
Column: 41598_2025_18867_MOESM1_ESM.xlsx-Supplementary_Information_1-Unnamed_224

Genes (10): ATG3, EFNA5, IL2, MAP3K6, MYO5B, NEK6, PSME2, SCGB1D1, SOD1, SOX4
Column: 41598_2025_18867_MOESM1_ESM.xlsx-Supplementary_Information_1-Unnamed_225

Genes (10): ATP6V1E1, B4GALNT2, BMP5, ENDOD1, IL2RA, NSMCE1, POLE, SNX16, SOCS4, SOD2
Column: 41598_2025_18867_MOESM1_ESM.xlsx-Supplementary_Information_1-Unnamed_226

Genes (10): DRAM2, E2F4, FBXL4, IL31RA, MAPKAPK3, RNASEH2B, SMAD2, SOS1, SPTBN5, TRAF6
Column: 41598_2025_18867_MOESM1_ESM.xlsx-Supplementary_Information_1-Unnamed_227

Genes (10): ALG2, CD80, ICA1, IL3RA, PIDD1, PIK3C3, SERPINA2, SOX9, STX8, XRCC2
Column: 41598_2025_18867_MOESM1_ESM.xlsx-Supplementary_Information_1-Unnamed_228

Genes (10): BFAR, HRAS, IL12RB1, IL4, LPIN2, NFATC3, SPAG9, SPRED1, TMEM175, TRIM22
Column: 41598_2025_18867_MOESM1_ESM.xlsx-Supplementary_Information_1-Unnamed_229

Genes (10): IL27, IL5, MID1, NFKBIE, PLCG1, PPP2R1A, SPRED2, SRF, U2AF2, VIPAS39
Column: 41598_2025_18867_MOESM1_ESM.xlsx-Supplementary_Information_1-Unnamed_230

Genes (10): ATG14, BARD1, IL4R, IL5RA, MYO9B, NFKBIL1, RBL1, ST3GAL4, THOC1, VPS16
Column: 41598_2025_18867_MOESM1_ESM.xlsx-Supplementary_Information_1-Unnamed_231

Genes (8): EPM2A, IL6, INHBA, NCOR1, PRKCZ, SLK, SYK, TOPORS
Column: 41598_2025_18867_MOESM1_ESM.xlsx-Supplementary_Information_1-Unnamed_232

Genes (10): ACTR3, CD7, HSPA8, IMPA1, NR2C1, P2RY13, PPP2R5C, SMAD6, TANC2, ZFYVE16
Column: 41598_2025_18867_MOESM1_ESM.xlsx-Supplementary_Information_1-Unnamed_233

Genes (10): ADAMTS1, ADGRE2, CDC14B, CDKN1B, DEDD2, IP6K2, PPP3CA, PRG2, SNX32, TBCA
Column: 41598_2025_18867_MOESM1_ESM.xlsx-Supplementary_Information_1-Unnamed_234

Genes (10): ADH6, ARL8B, CASP2, EXOC7, IRF7, MAP4K2, PIAS4, PXDN, RHOU, TFDP2
Column: 41598_2025_18867_MOESM1_ESM.xlsx-Supplementary_Information_1-Unnamed_235

Genes (10): AKAP12, ATP10B, CRADD, ISG20, MAPK8IP3, MTM1, RNF168, RNF40, SMAD3, TFPI
Column: 41598_2025_18867_MOESM1_ESM.xlsx-Supplementary_Information_1-Unnamed_236

Genes (10): ACVR2B, ARNT2, ATP13A2, BATF, ITGA2B, NSMAF, RPL28, SAP30L, THBD, XRCC3
Column: 41598_2025_18867_MOESM1_ESM.xlsx-Supplementary_Information_1-Unnamed_237

Genes (10): ATF7, BLK, BUB1B, CNOT3, EXOC1, ITGA5, MAPK12, PRKCG, TJP1, VGF
Column: 41598_2025_18867_MOESM1_ESM.xlsx-Supplementary_Information_1-Unnamed_238

Genes (10): ARPP19, BAG6, BLOC1S2, C1QTNF6, CDC20, ITGAL, PRKX, RAPGEF2, TLE1, ZNF32
Column: 41598_2025_18867_MOESM1_ESM.xlsx-Supplementary_Information_1-Unnamed_239

Genes (10): ARHGEF10, BORCS5, CAB39, CHEK1, EEF1E1, FRMD5, ITK, PSMB6, RFFL, TLE4
Column: 41598_2025_18867_MOESM1_ESM.xlsx-Supplementary_Information_1-Unnamed_240

Genes (10): BORCS6, CD36, FOXM1, JAG1, MLKL, NRBP2, PAFAH1B2, RPS3, SMAD5, TLR2
Column: 41598_2025_18867_MOESM1_ESM.xlsx-Supplementary_Information_1-Unnamed_241

Genes (9): BICD1, BTK, COPB2, GBA1, JAK2, MAD2L1, PSMA5, RIPK3, TLR4
Column: 41598_2025_18867_MOESM1_ESM.xlsx-Supplementary_Information_1-Unnamed_242

Genes (10): BMPR1B, BPHL, CHMP4B, COPS7A, FERRY3, JUN, MCM10, MRPS28, TLR3, TNF
Column: 41598_2025_18867_MOESM1_ESM.xlsx-Supplementary_Information_1-Unnamed_243

Genes (10): CBL, DPY30, DSC2, FEM1B, GLUD1, KCNA3, LMNB1, PLK1, PSRC1, TNFRSF1A
Column: 41598_2025_18867_MOESM1_ESM.xlsx-Supplementary_Information_1-Unnamed_244

Genes (10): CCNE1, CD300A, DRAM1, EFNB1, GHRL, GLUD2, KCNE1, PNKP, SLC7A8, TP53
Column: 41598_2025_18867_MOESM1_ESM.xlsx-Supplementary_Information_1-Unnamed_245

Genes (10): ALOX15, CD84, CNOT4, CREBBP, EIF4A1, ENTREP3, KCNJ2, NOG, TRIB3, USP34
Column: 41598_2025_18867_MOESM1_ESM.xlsx-Supplementary_Information_1-Unnamed_246

Genes (10): CLNK, EIF4E, FBLN1, FTH1, IFNA5, KCNMA1, MRPS11, RAC3, TAX1BP1, TSPO
Column: 41598_2025_18867_MOESM1_ESM.xlsx-Supplementary_Information_1-Unnamed_247

Genes (9): CLU, FBLN2, HDAC1, KDM1A, LRSAM1, PRPF19, SGSM2, SIGMAR1, TXNRD1
Column: 41598_2025_18867_MOESM1_ESM.xlsx-Supplementary_Information_1-Unnamed_248

Genes (10): CAPN1, CFL2, DEF8, GALNT2, HSPA2, KIT, RNF5, TADA3, TAF9, UGCG
Column: 41598_2025_18867_MOESM1_ESM.xlsx-Supplementary_Information_1-Unnamed_249

Genes (9): ADAM22, CASP1, CNOT1, ENDOD1, KLKB1, NCOA3, SOAT2, TSLIG3A, UNG
Column: 41598_2025_18867_MOESM1_ESM.xlsx-Supplementary_Information_1-Unnamed_250

Genes (9): ANK1, FER, FGF6, IFNGR1, KLRC2, MTCL2, PAXIP1, SKP2, USP13
Column: 41598_2025_18867_MOESM1_ESM.xlsx-Supplementary_Information_1-Unnamed_251

Genes (10): AZI2, FES, GDF7, IL17D, KRAS, PPIA, STAG2, THOC5, USP18, ZKSCAN4
Column: 41598_2025_18867_MOESM1_ESM.xlsx-Supplementary_Information_1-Unnamed_252

Genes (10): ATP6V1C1, BRSK1, CAPN2, DHX29, FGR, IL33R, IRAK4, KRT12, TGFB2, UTP25
Column: 41598_2025_18867_MOESM1_ESM.xlsx-Supplementary_Information_1-Unnamed_253

Genes (10): BAX, BECN2, EEF1E1, FLCN, HSP90AA1, IRF2, KRT20, NT5C3A, SETMAR, VCAM1
Column: 41598_2025_18867_MOESM1_ESM.xlsx-Supplementary_Information_1-Unnamed_254

Genes (10): EFNB3, FASLG, FOXF1, KAT6B, KRT23, PLA2G10, PWWP3A, RPA2, SH3GL2, VEGFA
Column: 41598_2025_18867_MOESM1_ESM.xlsx-Supplementary_Information_1-Unnamed_255

Genes (10): CDKN1A, CTSA, FAM13A, FAS, FTH1, KLHL6, LAT, PRKACA, RINT1, VIM
Column: 41598_2025_18867_MOESM1_ESM.xlsx-Supplementary_Information_1-Unnamed_256

Genes (10): ABRAXAS1, CHEK2, FTL, HTR2B, KLHL7, LCN2, MAPK8, MTERF1, PRKAR2A, WNT5A
Column: 41598_2025_18867_MOESM1_ESM.xlsx-Supplementary_Information_1-Unnamed_257

Genes (10): ATP6V0D2, GAB2, JAK2, LDLR, LEF1, PCBP4, PLK5, PPIP5K1, PRKAR2B, ZC3HAV1
Column: 41598_2025_18867_MOESM1_ESM.xlsx-Supplementary_Information_1-Unnamed_258

Genes (10): ARHGEF7, ATP6V0A1, CAMK2B, DNAJA1, HMOX1, LGALS3, MITF, PSMB1, SIVA1, SPRY2
Column: 41598_2025_18867_MOESM1_ESM.xlsx-Supplementary_Information_1-Unnamed_259

Genes (10): BRINP1, CNRIP1, HPS6, IL1B, LIX1, MYC, MYDGF, NUDT2, PSMC6, WAC
Column: 41598_2025_18867_MOESM1_ESM.xlsx-Supplementary_Information_1-Unnamed_260

Genes (10): CALCOCO2, CCAR2, CDKN1C, DIS3, IFNG, IL13, LRP1, NDUFB6, PXDN, RPS27L
Column: 41598_2025_18867_MOESM1_ESM.xlsx-Supplementary_Information_1-Unnamed_261

Genes (10): CCN4, DAXX, DNPEP, IL13RA2, IL27RA, LRP2, NET1, SMAD9, STAT3, WAC
Column: 41598_2025_18867_MOESM1_ESM.xlsx-Supplementary_Information_1-Unnamed_262

Genes (10): CD24, IFT20, IL4, INSR, IRF9, LXN, NEK11, PAWR, SUN1, USP25
Column: 41598_2025_18867_MOESM1_ESM.xlsx-Supplementary_Information_1-Unnamed_263

Genes (10): AIFM1, CKS1B, FGFR4, IL4R, LYVE1, MAP3K14, PBX1, RMND1, RNF152, SPIDR
Column: 41598_2025_18867_MOESM1_ESM.xlsx-Supplementary_Information_1-Unnamed_264

Genes (10): CUL1, FEM1B, HSF1, KIF1B, MAG, PDCD2, PRKACG, TAOK1, TRPM7, VPS35
Column: 41598_2025_18867_MOESM1_ESM.xlsx-Supplementary_Information_1-Unnamed_265

Genes (10): CEP63, DEPDC1, FMO5, IFNAR1, KXD1, MALT1, MRPL3, PAX8, PDHA1, PSMD11
Column: 41598_2025_18867_MOESM1_ESM.xlsx-Supplementary_Information_1-Unnamed_266

Genes (10): ASF1A, DUSP1, IFNAR2, LGALS9, MAOA, NFAT5, PGAP3, RAB33A, RFC5, TSC1
Column: 41598_2025_18867_MOESM1_ESM.xlsx-Supplementary_Information_1-Unnamed_267

Genes (10): AMHR2, CCND1, CEBPG, CYFIP2, FOXA1, IFNGR1, LRRK2, MAP1A, PITPNC1, VPS13C
Column: 41598_2025_18867_MOESM1_ESM.xlsx-Supplementary_Information_1-Unnamed_268

Genes (10): APBB1, DRC8, GABARAP, GEM, IFNGR2, LMNB2, MAP1LC3A, MAP2K7, MCM2, PON2
Column: 41598_2025_18867_MOESM1_ESM.xlsx-Supplementary_Information_1-Unnamed_269

Genes (9): ATP6V0A2, EIF3M, FBH1, INHBC, KAT2A, MAPK1, MT3, PPME1, RASSF1
Column: 41598_2025_18867_MOESM1_ESM.xlsx-Supplementary_Information_1-Unnamed_270

Genes (8): ATG4C, IRAK2, KAT2B, MAPK14, MCM7, MYH9, NFATC4, PPP2CA
Column: 41598_2025_18867_MOESM1_ESM.xlsx-Supplementary_Information_1-Unnamed_271

Genes (10): IFNB1, LMLN, MAPK3, NANOS3, NCOA4, NRBF2, PRSS23, RNH1, RPL28, UBE2V2
Column: 41598_2025_18867_MOESM1_ESM.xlsx-Supplementary_Information_1-Unnamed_272

Genes (10): CNOT12, LMNA, MARK3, NDEL1, PIP4K2A, PRDX2, PTGER4, RHOV, TADA2A, TICAM1
Column: 41598_2025_18867_MOESM1_ESM.xlsx-Supplementary_Information_1-Unnamed_273

Genes (9): FOXL2, MASP2, PDPK1, PIP4K2C, PSMC5, PTPN14, REXO2, VDAC1, ZNF91
Column: 41598_2025_18867_MOESM1_ESM.xlsx-Supplementary_Information_1-Unnamed_274

Genes (9): AHDC1, LRIF1, MBL2, MOCS2, MSH2, NAA80, NCOA1, PIK3C3, PTPRCAP
Column: 41598_2025_18867_MOESM1_ESM.xlsx-Supplementary_Information_1-Unnamed_275

Genes (9): AURKA, DNAJC19, ITPKC, LTBP1, MC4R, PGAP2, PIP4K2A, PPID, RBBP6
Column: 41598_2025_18867_MOESM1_ESM.xlsx-Supplementary_Information_1-Unnamed_276

Genes (10): BIRC5, KRABD3, LONP2, MCF2L, NUMA1, PIP4K2B, RHOB, TANK, TMEM109, TRAF5
Column: 41598_2025_18867_MOESM1_ESM.xlsx-Supplementary_Information_1-Unnamed_277

Genes (10): ATP2B4, CNOT10, HRAS, MCL1, MRPL20, PDGFRB, PIP4P1, RUFY1, TENT4A, TLR4
Column: 41598_2025_18867_MOESM1_ESM.xlsx-Supplementary_Information_1-Unnamed_278

Genes (10): ATP6V0E2, CNOT11, HMGA1, MED1, PGLS, PINX1, PLA2G3, PLEKHM1, RBCK1, RUFY3
Column: 41598_2025_18867_MOESM1_ESM.xlsx-Supplementary_Information_1-Unnamed_279

Genes (10): ATP6V1B2, BARD1, CNOT6L, CYTH2, HMGB1, MFGE8, PLEKHM2, PPP2R1B, PRMT5, SEM1
Column: 41598_2025_18867_MOESM1_ESM.xlsx-Supplementary_Information_1-Unnamed_280

Genes (10): HPX, INHBA, JAK1, MGP, MID2, PSMB10, PTGDR, RING1, SEMA3B, SP100
Column: 41598_2025_18867_MOESM1_ESM.xlsx-Supplementary_Information_1-Unnamed_281

Genes (10): GGA3, JAK3, MDH2, MIA, PSMB4, PTGDS, RNF2, RRAGA, SEMA4D, ZNF385A
Column: 41598_2025_18867_MOESM1_ESM.xlsx-Supplementary_Information_1-Unnamed_282

Genes (10): AEN, CDC20, COL8A2, MIB1, RAB3A, RRAGC, SERPINE2, STMN1, TRADD, TYK2
Column: 41598_2025_18867_MOESM1_ESM.xlsx-Supplementary_Information_1-Unnamed_283

Genes (10): CD244, CDIP1, CHEK1, EIF5B, MMP19, RAC2, RRAGD, SGCB, STAT2, TOMM34
Column: 41598_2025_18867_MOESM1_ESM.xlsx-Supplementary_Information_1-Unnamed_284

Genes (10): CIDEB, FKBP11, GAS2, MCM10, MMP3, RUBCNL, SLCO2A1, SMARCA4, STAT4, SVIP
Column: 41598_2025_18867_MOESM1_ESM.xlsx-Supplementary_Information_1-Unnamed_285

Genes (10): ELL3, GIMAP5, IRAK3, MNAT1, PLK1, PSMB9, SNX4, SOCS6, STAT5A, TBC1D5
Column: 41598_2025_18867_MOESM1_ESM.xlsx-Supplementary_Information_1-Unnamed_286

Genes (9): ATP6V0B, CCNE1, INTS3, MAPK11, MOK, PCNA, SPAG9, STAT5B, STAT6
Column: 41598_2025_18867_MOESM1_ESM.xlsx-Supplementary_Information_1-Unnamed_287

Genes (10): ATP6V1H, CREBBP, INSL6, MPV17, MXRA8, PLCG2, SPHK2, STAT6, TCF4, TSC22D1
Column: 41598_2025_18867_MOESM1_ESM.xlsx-Supplementary_Information_1-Unnamed_288

Genes (9): ABTB2, CYP1B1, G0S2, MRAP, MRPS26, PSG9, PSMA6, SQSTM1, TCF7L2
Column: 41598_2025_18867_MOESM1_ESM.xlsx-Supplementary_Information_1-Unnamed_289

Genes (10): ATP13A2, DAPK1, MRPS35, MSX2, PSMB2, PTCH1, RNF31, RPS3A, STXBP1, TGFB3
Column: 41598_2025_18867_MOESM1_ESM.xlsx-Supplementary_Information_1-Unnamed_290

Genes (10): ARID3B, ATP6V0E1, CDK2, CHMP2A, EIF4E, MRPS9, MTOR, STXBP2, SUMO3, TIA1
Column: 41598_2025_18867_MOESM1_ESM.xlsx-Supplementary_Information_1-Unnamed_291

Genes (10): ATP2B2, ATP6V1B1, CHMP2B, EIF5A2, MUC16, NACC2, PLK2, SYK, TOR1AIP1, TOX
Column: 41598_2025_18867_MOESM1_ESM.xlsx-Supplementary_Information_1-Unnamed_292

Genes (9): ADGRE5, ATP6V1C2, FGFR1, MVP, NSMCE4A, PRKACB, SYTL4, TREX1, UBR2
Column: 41598_2025_18867_MOESM1_ESM.xlsx-Supplementary_Information_1-Unnamed_293

Genes (10): ATP6V1D, CCNH, CHMP4A, GABPA, INHBB, MYD88, NUDT16, TFEB, TRIM52, VASP
Column: 41598_2025_18867_MOESM1_ESM.xlsx-Supplementary_Information_1-Unnamed_294

Genes (10): ATP6V1E2, ATP8B1, CHMP4B, CHP2, CYLD, EIF3L, HDAC1, NAAA, POLR1A, UNC13D
Column: 41598_2025_18867_MOESM1_ESM.xlsx-Supplementary_Information_1-Unnamed_295

Genes (10): ATP6V1G1, CDC25A, CHMP6, DIAPH2, EMD, HDAC5, LEFTY2, NBN, POLR1B, VPS4A
Column: 41598_2025_18867_MOESM1_ESM.xlsx-Supplementary_Information_1-Unnamed_296

Genes (9): ATP6V1G2, CYP39A1, HSPA2, HTR4, ID4, MAPKAPK3, NDP, PRKCG, VPS4A
Column: 41598_2025_18867_MOESM1_ESM.xlsx-Supplementary_Information_1-Unnamed_297

Genes (8): CHMP1A, IMP3, LPP, NDUFAF3, PDGFA, PIK3R5, RPL18, SHISA5
Column: 41598_2025_18867_MOESM1_ESM.xlsx-Supplementary_Information_1-Unnamed_298

Genes (9): CDAN1, CHMP5, KDM6A, NECTIN1, PSMA2, PSMA4, SLF1, ST8SIA4, ZNF177
Column: 41598_2025_18867_MOESM1_ESM.xlsx-Supplementary_Information_1-Unnamed_299

Genes (9): AOC1, CHMP4A, MAST2, NCOA3, NELFE, PSMA8, PSME1, PYCARD, SLF2
Column: 41598_2025_18867_MOESM1_ESM.xlsx-Supplementary_Information_1-Unnamed_300

Genes (9): CPZ, JAK3, NFKB1, NLRP3, NOTCH1, PSMC2, RAN, TAC3, TAF9B
Column: 41598_2025_18867_MOESM1_ESM.xlsx-Supplementary_Information_1-Unnamed_301

Genes (8): CCL19, NFKB2, PPL, PSMA3, PURA, RHOA, TMEM161A, ZBP1
Column: 41598_2025_18867_MOESM1_ESM.xlsx-Supplementary_Information_1-Unnamed_302

Genes (8): CSDE1, DAPL1, GSTM4, IL33, NFKBIA, RSF1, SHC2, UBE2I
Column: 41598_2025_18867_MOESM1_ESM.xlsx-Supplementary_Information_1-Unnamed_303

Genes (9): AIFM1, EXOC8, FTL, NDE1, NGF, PAFAH1B3, PSMC1, SKP2, YWHAZ
Column: 41598_2025_18867_MOESM1_ESM.xlsx-Supplementary_Information_1-Unnamed_304

Genes (9): ANTXR1, CSF2RB, FEZ2, GNA11, HSPA1A, NOCT, PER1, STAG2, VDAC2
Column: 41598_2025_18867_MOESM1_ESM.xlsx-Supplementary_Information_1-Unnamed_305

Genes (8): AP1G1, FGF13, FUCA2, NPC1, PPP2CB, TGFB2, VDAC3, WDR45
Column: 41598_2025_18867_MOESM1_ESM.xlsx-Supplementary_Information_1-Unnamed_306

Genes (9): ADPRS, BAX, C6, CHMP7, CRABP2, CWC27, GABARAPL2, NPM1, ZNF492
Column: 41598_2025_18867_MOESM1_ESM.xlsx-Supplementary_Information_1-Unnamed_307

Genes (9): CDKN1A, CTC1, GAL3ST3, KRT13, NME3, NR1I2, PGAM5, PPP3CC, RNF146
Column: 41598_2025_18867_MOESM1_ESM.xlsx-Supplementary_Information_1-Unnamed_308

Genes (9): ADPRS, ANXA10, EIF2AK2, GLTP, HERC1, ITGB1, NR2E3, POMP, PRDX4
Column: 41598_2025_18867_MOESM1_ESM.xlsx-Supplementary_Information_1-Unnamed_309

Genes (9): ARHGEF7, IFNA10, LYRM2, NR3C1, OGG1, PLA2G4A, PSMD3, PTPRK, TIMP2
Column: 41598_2025_18867_MOESM1_ESM.xlsx-Supplementary_Information_1-Unnamed_310

Genes (8): ATP7A, DNM1L, IFNA14, MRE11, NR4A1, PIGN, PPP3R1, STAMBP
Column: 41598_2025_18867_MOESM1_ESM.xlsx-Supplementary_Information_1-Unnamed_311

Genes (8): ATF7IP, CDC42EP3, COL17A1, IFNA16, NFATC4, OCA2, POLR2F, SPATA2
Column: 41598_2025_18867_MOESM1_ESM.xlsx-Supplementary_Information_1-Unnamed_312

Genes (8): CEBPD, CHRD, DMRT1, IFNA21, IRF4, P2RY12, RPAP1, SHARPIN
Column: 41598_2025_18867_MOESM1_ESM.xlsx-Supplementary_Information_1-Unnamed_313

Genes (8): CLCN7, CYBB, DDR2, ERCC4, IFNA4, INPP5A, P4HB, RPL27A
Column: 41598_2025_18867_MOESM1_ESM.xlsx-Supplementary_Information_1-Unnamed_314

Genes (8): DUSP1, EXOG, IFNA6, PAGR1, PRPF38B, PSMD12, SCYL3, USP21
Column: 41598_2025_18867_MOESM1_ESM.xlsx-Supplementary_Information_1-Unnamed_315

Genes (8): CHMP4C, ELK1, FLRT1, IFNA7, PAK1, RTEL1, SLC6A5, TRAF3IP3
Column: 41598_2025_18867_MOESM1_ESM.xlsx-Supplementary_Information_1-Unnamed_316

Genes (7): EML4, GDF6, GEM, KERA, PAOX, TAL1, TRIOBP
Column: 41598_2025_18867_MOESM1_ESM.xlsx-Supplementary_Information_1-Unnamed_317

Genes (7): CDH13, GLRX2, GPX2, KIF25, PCSK1N, TWF1, ZNF232
Column: 41598_2025_18867_MOESM1_ESM.xlsx-Supplementary_Information_1-Unnamed_318

Genes (7): AKIRIN2, CHL1, GSTP1, INHBE, KLHL11, PCTP, ZNF43
Column: 41598_2025_18867_MOESM1_ESM.xlsx-Supplementary_Information_1-Unnamed_319

Genes (7): CHRNA7, HSPA1B, KCNMB1, KLRF1, PDCD1, ZBTB7A, ZHX3
Column: 41598_2025_18867_MOESM1_ESM.xlsx-Supplementary_Information_1-Unnamed_320

Genes (7): ANP32E, DSC3, IGFBP5, LST1, MYL11, PDF, PRRC2C
Column: 41598_2025_18867_MOESM1_ESM.xlsx-Supplementary_Information_1-Unnamed_321

Genes (7): ATAD2, DTX4, LCK, MLH1, MTCH1, OAZ3, PDXK
Column: 41598_2025_18867_MOESM1_ESM.xlsx-Supplementary_Information_1-Unnamed_322

Genes (6): CCNB1, MRPL23, MTCL1, MXI1, PCF11, PECAM1
Column: 41598_2025_18867_MOESM1_ESM.xlsx-Supplementary_Information_1-Unnamed_323

Genes (7): CCNE2, MORF4L1, MTMR8, NFATC1, PFKFB3, PLA2G12A, SPATA7
Column: 41598_2025_18867_MOESM1_ESM.xlsx-Supplementary_Information_1-Unnamed_324

Genes (7): CDK1, MTMR9, MYH10, PGF, PLA2G12B, PSG2, ZNF318
Column: 41598_2025_18867_MOESM1_ESM.xlsx-Supplementary_Information_1-Unnamed_325

Genes (6): CENPA, NAT16, PIAS2, PLA2G2C, RORA, VDAC3
Column: 41598_2025_18867_MOESM1_ESM.xlsx-Supplementary_Information_1-Unnamed_326

Genes (7): CENPU, PARL, PIGF, PLA2G2E, RFC5, SYP, ZMAT3
Column: 41598_2025_18867_MOESM1_ESM.xlsx-Supplementary_Information_1-Unnamed_327

Genes (7): ADAM11, E2F1, MS4A2, PDZD11, PIK3CA, PLA2G2F, TGFBI
Column: 41598_2025_18867_MOESM1_ESM.xlsx-Supplementary_Information_1-Unnamed_328

Genes (7): CDK14, ERCC6L, PHF23, PIK3CB, PLA2G4E, SECISBP2L, THBS1
Column: 41598_2025_18867_MOESM1_ESM.xlsx-Supplementary_Information_1-Unnamed_329

Genes (7): DCTD, FANCI, PIK3CD, PLEKHG2, PPP3CB, TIMM8A, ZNF93
Column: 41598_2025_18867_MOESM1_ESM.xlsx-Supplementary_Information_1-Unnamed_330

Genes (7): DLG1, FBXO5, PIK3CG, PLXNA4, PPP3R2, TMX1, ZNF614
Column: 41598_2025_18867_MOESM1_ESM.xlsx-Supplementary_Information_1-Unnamed_331

Genes (7): CEBPG, DNAJB6, GMNN, PIKFYVE, PM20D1, PRKAR1B, TSC2
Column: 41598_2025_18867_MOESM1_ESM.xlsx-Supplementary_Information_1-Unnamed_332

Genes (7): BTD, ESD, GTSE1, PITX1, POLR3A, PRKCG, TUG1
Column: 41598_2025_18867_MOESM1_ESM.xlsx-Supplementary_Information_1-Unnamed_333

Genes (6): KIF11, PGM3, PLA2G2D, PXK, SLAMF1, UBQLN2
Column: 41598_2025_18867_MOESM1_ESM.xlsx-Supplementary_Information_1-Unnamed_334

Genes (7): FUT4, KIF14, PLA2G4A, PSMB11, PYDC1, RAD1, SPTBN1
Column: 41598_2025_18867_MOESM1_ESM.xlsx-Supplementary_Information_1-Unnamed_335

Genes (7): GLRX, KIF15, PLAC8, PSMB3, RAB33B, RASGRP2, ZHX2
Column: 41598_2025_18867_MOESM1_ESM.xlsx-Supplementary_Information_1-Unnamed_336

Genes (6): GALNT14, KIF4A, NMT1, PLAT, RALB, SLC40A1
Column: 41598_2025_18867_MOESM1_ESM.xlsx-Supplementary_Information_1-Unnamed_337

Genes (7): C10orf88, GALC, KIFC1, PLAUR, PPARD, PSMC4, RELL1
Column: 41598_2025_18867_MOESM1_ESM.xlsx-Supplementary_Information_1-Unnamed_338

Genes (7): ANKRD11, CELSR2, MAPK13, PLK3, PSMB9, PSMD13, RRAGB
Column: 41598_2025_18867_MOESM1_ESM.xlsx-Supplementary_Information_1-Unnamed_339

Genes (7): DBR1, DLX4, MAP3K1, MELK, PLXNA2, PSMD6, RTF2
Column: 41598_2025_18867_MOESM1_ESM.xlsx-Supplementary_Information_1-Unnamed_340

Genes (7): ECPAS, IRS2, NCAPG, NQO1, PMAIP1, PSME4, SCFD1
Column: 41598_2025_18867_MOESM1_ESM.xlsx-Supplementary_Information_1-Unnamed_341

Genes (7): ACTB, EDAR, LIMS1, NEK2, PNP, PSMF1, SLC26A11
Column: 41598_2025_18867_MOESM1_ESM.xlsx-Supplementary_Information_1-Unnamed_342

Genes (6): BNIP3, GRK4, MT1X, MTCL3, PRKCB, PTTG1
Column: 41598_2025_18867_MOESM1_ESM.xlsx-Supplementary_Information_1-Unnamed_343

Genes (7): CORO1A, PDGFRL, PRL, RAD51AP1, SAP18, SLC24A3, SUPT5H
Column: 41598_2025_18867_MOESM1_ESM.xlsx-Supplementary_Information_1-Unnamed_344

Genes (7): EGR1, PRSS1, PUDP, SH2D2A, TACC3, TBC1D12, ZFYVE26
Column: 41598_2025_18867_MOESM1_ESM.xlsx-Supplementary_Information_1-Unnamed_345

Genes (7): FABP4, POLR2D, PRTN3, QPCT, TBC1D14, TOP2A, ZBTB14
Column: 41598_2025_18867_MOESM1_ESM.xlsx-Supplementary_Information_1-Unnamed_346

Genes (7): ID3, PSEN1, RAB2A, TMEM59, TPX2, ZFYVE16, ZNF142
Column: 41598_2025_18867_MOESM1_ESM.xlsx-Supplementary_Information_1-Unnamed_347

Paper: PMC12475116 (part 2 of 4)
